Paper: PMC9243675
Source: Rummagene, which extracts columns of genes from supplementary tables. Genes are given as human symbols even where the study used another organism, and not in the table's order.

Column: mmc1.docx-1-12_hpi
Caption: Multimedia component 1
Genes (7): E2F8 EGR4 FOS FOSB FOXJ1 KIF18B PLIN1

Column: mmc1.docx-1-24_hpi
Caption: Multimedia component 1
Genes (8): ARC FOSB FOXJ1 ID1 KIF18B RRAD SACK1D THBD

Column: mmc1.docx-1-48_hpi
Caption: Multimedia component 1
Genes (6): CLEC12A FOSB FOXJ1 METTL24 PLIN1 RRAD
